Paper: PMC9743561 (part 3 of 5)
Source: Rummagene, which extracts columns of genes from supplementary tables. Genes are given as human symbols even where the study used another organism, and not in the table's order.

Column: 12887_2022_3764_MOESM3_ESM.xlsx-sampleA7-gene_name
Caption: Additional file 3
Genes (963): A1CF, AAAS, AAMDC, ABCB6, ABCB8, ABCC2, ABCF1, ABHD12, ABI2, ABLIM1, ABLIM3, ACE, ACOT2, ACOT4, ACP5, ACSL3, ACSL4, ACSM2B, ACSM5, ACSS2, ADGRG1, ADH1A, ADI1, ADPGK, AGFG2, AGPAT1, AGPS, AGR2, AHCYL2, AHSA1, AIDA, AKR1B10, AKR1C1, AKT1, ALDH1A3, ALDH3B1, ALG1, ALG11, ALG2, ALG3, ANK1, ANO10, AP1S1, AP3M2, AP3S2, AP5Z1, APOC1, APPL2, AQR, ARAP1, ARF5, ARFGAP1, ARFGAP3, ARFGEF1, ARFGEF2, ARHGAP35, ARHGAP5, ARHGDIB, ARHGEF1, ARHGEF10L, ARHGEF12, ARHGEF15, ARHGEF16, ARHGEF6, ARHGEF7, ARL8A, ARL8B, ARMC8, ARMCX1, ARMCX3, ARPIN-AP3S2, ARVCF, ASMTL, ASPH, ATE1, ATG3, ATM, ATP2B4, ATP4A, ATP6V1G2, ATXN2, ATXN2L, BAG5, BASP1, BCCIP, BCR, BIRC6, BMP2K, BRCC3, BRIX1, C11orf96, C17orf75, C19orf12, C19orf25, C1QB, C1QC, C1R, C1orf50, C2, C2CD5, C4A, C5, C6, C7, C8A, C8B, C9, CAB39L, CACNA2D1, CALML3, CALML4, CALU, CAMK2B, CAMK2G, CASP6, CBFB, CCDC158, CCDC6, CCDC93, CD109, CD151, CD163, CD34, CD44, CD59, CD74, CD99L2, CDH13, CDK11B, CDK9, CDKN2AIP, CDS2, CETN2, CFHR2, CFL2, CGN, CGNL1, CHERP, CHID1, CHKB, CHMP4A, CKMT1A, CKMT2, CLASP2, CLCN5, CLEC18C, CLNS1A, CLPX, CLTCL1, COG1, COG2, COG4, COG5, COG6, COL4A5, COL7A1, COLGALT1, COMMD1, COPG2, COPS6, COQ8B, CORO1A, CORO2B, CORO7, CORO7-PAM16, COX6A1, CPA3, CPD, CPM, CPNE2, CPNE6, CPOX, CPSF1, CPSF2, CPSF3, CPSF4, CPSF7, CRTAP, CRYAA, CRYAB, CRYZL1, CSK, CSNK2A2, CSTF3, CTNNBL1, CTPS1, CTSG, CTSH, CUL3, CUL5, CUX1, CYFIP1, CYP3A5, CYRIB, DBR1, DCAF8, DCTD, DDX19A, DDX19B, DDX21, DDX27, DDX39A, DDX3Y, DDX47, DERL1, DES, DHRS1, DHRS2, DHRS3, DHX16, DHX29, DHX36, DHX40, DHX8, DIAPH1, DIS3L2, DKC1, DMD, DMXL1, DNAJB2, DNAJB4, DNAJC1, DNAJC10, DNAJC13, DNAJC3, DNASE2, DNMT1, DNTTIP2, DOCK6, DOCK7, DOK3, DPF2, DPYSL3, DSG2, DST, DTX3L, DYNLL2, DYNLT1, EBNA1BP2, EEF1A2, EFEMP2, EIF2B3, EIF3H, ELMO1, ELMO2, ELN, ELOC, ELP1, EMC4, EMD, ENDOD1, ENO3, ENPP3, EPCAM, EPDR1, EPM2AIP1, EPS8, ERAP2, ERBB2, ERGIC1, ERLIN1, ESAM, EVPL, EXOC3L4, EXOC6B, EXOC7, EXOC8, EXOG, EXOSC6, F2, FADD, FAM120B, FARP2, FBLIM1, FBLN5, FBXO22, FBXO7, FDPS, FEN1, FERMT3, FGD4, FGD5, FIBP, FKBP1A, FKBP5, FKBP9, FLRT3, FMNL2, FOLH1, FRYL, FTO, FUCA2, FXR1, FXR2, FYCO1, GADD45GIP1, GAK, GAL3ST1, GALNS, GAPVD1, GBA3, GBF1, GCA, GCAT, GCLM, GDPGP1, GET4, GFM2, GGA2, GGCX, GIMAP4, GIPC1, GIT1, GIT2, GK2, GLIPR2, GLMN, GLUD2, GLUL, GMDS, GNA14, GNAO1, GNPDA2, GNPNAT1, GOLGA2, GOLGA4, GOSR1, GOSR2, GPC6, GPLD1, GPNMB, GPT2, GRIPAP1, GRWD1, GSPT1, GSTA1, GSTA2, GSTM1, GSTM4, GTF2A1, GTF3C1, GUK1, GYG1, GYS1, H2AC6, H6PD, HBG1, HBG2, HBS1L, HCLS1, HDAC2, HIF1AN, HIGD2A, HK3, HLA-C, HLA-DPB1, HLA-DQA1, HLA-DRB3, HLA-DRB4, HLA-E, HM13, HMGN5, HNF4A, HNRNPA1L2, HOOK3, HPRT1, HRC, HSCB, HSD17B14, HSPA14, HSPA6, HSPB6, HSPB8, HSPBP1, HSPE1-MOB4, HTRA1, HTT, HYDIN, IFIT1, IFITM1, IFT140, IFT27, IGF2BP2, IGF2R, IKBIP, IL4I1, ILKAP, INPP5K, INSR, INTS3, ISG15, ITGA2B, ITGA3, ITGAM, ITGAV, ITGB3, ITGB4, ITGB5, ITIH2, ITM2B, ITPR1, ITSN2, JMJD6, JUP, KANK2, KANK3, KCNJ10, KIDINS220, KIF1A, KIF1B, KIF21A, KIF3A, KPNA6, KRAS, KRT1, KRT10, KRT13, KRT14, KRT16, KRT17, KRT19, KRT2, KRT5, KRT6A, KRT6C, KRT72, KRT73, KRT75, KRT77, KRT78, KRT79, KRT80, LAMA4, LAMP1, LANCL2, LARP7, LBP, LCLAT1, LCP1, LETMD1, LGALSL, LIMS1, LIMS2, LMAN2L, LMBRD1, LMF2, LNPEP, LRCH1, LRCH4, LRP1, LRRC1, LRRC57, LRRC8A, LRRFIP1, LSM1, LSM12, LSM14A, LTBP4, LTF, LUC7L, LUC7L2, LXN, LZTFL1, M6PR, MAGED2, MAGOH, MALT1, MAMDC2, MAN1C1, MAN2B2, MAN2C1, MAP1B, MAP2K3, MAP2K4, MAP7D1, MBNL1, MBNL2, MCAM, MCM3, MED1, METTL3, MFGE8, MGLL, MIA3, MICAL3, MINK1, MINPP1, MIOS, MLXIPL, MMP2, MOB1B, MPG, MPRIP, MRC1, MRC2, MRM1, MRPL13, MRPL3, MRPL46, MRPS16, MRPS18A, MRPS28, MRPS33, MSH2, MSH3, MSN, MT1G, MTA2, MTMR12, MTMR14, MUC1, MX1, MX2, MYCBP, MYL6B, MYO5B, MYOF, NAA16, NAAA, NADSYN1, NASP, NBAS, NCF4, NCKIPSD, NCOA5, NDEL1, NDUFA7, NDUFAF4, NDUFB7, NECAP1, NEDD4, NEDD4L, NEU1, NEXN, NFIA, NHP2, NIPBL, NLN, NME1, NMNAT1, NMT2, NOL3, NOL9, NOLC1, NOMO3, NOP2, NPC1, NPR1, NQO1, NRIP2, NRP1, NT5DC1, NUBP1, NUBPL, NUCB2, NUDT9, NUP153, NUP188, NUP205, NUP35, NUP62, NUP85, NUP98, OAS3, OLFML1, OMA1, OPTN, ORM1, OSBPL10, OSBPL1A, PABPC1L, PACS1, PAK1, PAK2, PAK4, PAPLN, PAPOLA, PARL, PARP9, PARS2, PARVB, PBXIP1, PCDH11X, PCOLCE, PCYOX1L, PCYT1A, PCYT1B, PDCD4, PDE12, PDPK1, PDZD8, PES1, PEX1, PEX11G, PEX14, PEX19, PEX5, PFKFB2, PGK2, PGM3, PHACTR4, PHKG2, PHYHIPL, PHYKPL, PI4K2A, PICK1, PIGK, PIGS, PIH1D1, PIK3AP1, PIK3CG, PIK3R4, PIP4K2A, PIR, PITHD1, PITPNB, PITPNM1, PKN1, PKN2, PKP2, PLBD2, PLCB3, PLCD1, PLD3, PLEKHA1, PLEKHF2, PLEKHO2, PLIN2, PLOD1, PLTP, PNKD, PNN, PNPLA8, POGZ, POLR1C, POLR2B, POLR2E, POLR2I, POSTN, POTEI, POTEJ, PPIC, PPIP5K2, PPM1F, PPM1H, PPOX, PPP1R1A, PPP1R9B, PPP2R5C, PPP2R5D, PPP2R5E, PPP4C, PREB, PRKAA2, PRKACB, PRKACG, PRKAG1, PRKAR1B, PRKCD, PRPF38A, PRPF40A, PRPF6, PRPSAP2, PRSS1, PRSS2, PSMA4, PSMD14, PSMD4, PSME3, PSMG2, PTBP2, PTDSS2, PTPN1, PTPN6, PTPN9, PTPRD, PTPRF, PTPRG, PTPRS, PTX3, PUF60, PXDN, PXK, PYGL, RAB11FIP3, RAB1A, RAB25, RAB29, RAB34, RAB35, RAB3IL1, RAB4A, RAB8A, RABGGTA, RAC2, RAD23B, RALB, RALGAPA2, RAP1GDS1, RARS2, RASA1, RASAL1, RBBP7, RBBP9, RBM17, RBM3, RBMX, RBMXL1, RCC1, REN, REPS1, RER1, RFC1, RFC4, RFT1, RHOC, RIC8A, RIGI, RIPK1, RNASEL, RNF14, RNF170, RNF2, RNF31, RNMT, ROGDI, RP2, RPF2, RPL28, RPL35, RPL35A, RPLP1, RPP30, RPRD1A, RPS27, RPS6KA1, RRP12, S100A1, S100A2, S100A6, S100A9, SAMHD1, SART1, SCAF8, SCAMP1, SCARB2, SCO1, SDCBP, SDR39U1, SEC16A, SEC24C, SEC61B, SEC63, SENP8, SEPSECS, SERPINF2, SESN2, SFRP1, SFXN4, SGCD, SGK3, SH3BGRL3, SH3GL2, SH3KBP1, SHOC2, SIGLEC1, SLC12A9, SLC16A4, SLC17A3, SLC17A5, SLC22A5, SLC25A18, SLC25A22, SLC25A5, SLC25A6, SLC27A1, SLC2A2, SLC2A9, SLC34A1, SLC39A14, SLC39A5, SLC9A3, SLTM, SMAD2, SMAD3, SMARCA1, SMARCA4, SMARCA5, SMC3, SMCHD1, SMTN, SMYD5, SNAP29, SNF8, SNTB2, SNX30, SNX7, SNX8, SORL1, SORT1, SPART, SPATS2L, SPG21, SPNS1, SPON1, SPP2, SPTLC2, SRA1, SREK1, SRM, SRP54, SRPRB, SRSF3, SSH3, STAB1, STAT1, STAT2, STAT3, STAT5B, STEAP4, STK25, STRN4, STT3B, STX18, STX6, STXBP1, SUMF2, SUMO1, SVIL, SYAP1, SYNE1, SYNGR2, SYNM, TAF15, TAGLN3, TAMM41, TAOK3, TAP1, TAP2, TATDN1, TBC1D10B, TBC1D15, TBC1D5, TBC1D9B, TBCE, TBCK, TBL2, TBL3, TBXAS1, TCEA1, TCIRG1, TFB2M, TFCP2, THEM6, THOC6, THSD4, TIA1, TIMM8B, TIMM9, TIMMDC1, TINAGL1, TIPRL, TJP3, TLN2, TMBIM1, TMCC3, TMEM161A, TMEM167A, TMEM214, TMEM50B, TMEM63A, TMEM65, TMEM70, TMX2, TNFAIP2, TNPO3, TOR1A, TP53BP1, TP53RK, TPM2, TPM4, TPP2, TPPP, TPRKB, TPRN, TRADD, TRAM1, TRAPPC1, TRAPPC11, TRAPPC3, TRIM21, TRIM26, TRIM3, TRMT11, TRMT61A, TRMU, TSG101, TSLIG3A, TSNAX, TSSC4, TTC36, TTC39B, TUBA1A, TUBB1, TUBB2A, TUBB2B, TUBB3, TUBB4A, TUBG1, TWF2, TXLNA, UBA3, UBE2D1, UBE2L6, UBE2V2, UBE4A, UBLCP1, UBQLN2, UBR4, UBR5, UBXN4, UBXN7, UFSP2, UMOD, UNC119, UNC13B, UNC45A, UQCC1, USP15, UTP14A, VAMP7, VASP, VBP1, VCAM1, VIPAS39, VPS11, VPS13C, VPS18, VPS33A, VPS37B, VPS41, VPS52, VPS53, VTI1B, VTN, VWA5A, VWF, WDR37, WDR7, WDR81, WIPF1, WLS, XAB2, XPO4, XPOT, XRN2, YLPM1, ZBTB20, ZC3H15, ZC3HAV1, ZER1, ZFP42, ZGPAT

Column: 12887_2022_3764_MOESM3_ESM.xlsx-sampleA8-gene_name
Caption: Additional file 3
Genes (946): A1CF, ABCB6, ABCC3, ABCF1, ABHD12, ABI2, ABLIM1, ACACB, ACE, ACOT2, ACOT4, ACP5, ACSL3, ACSL4, ACSM2B, ACSS2, ADCK1, ADH1A, ADI1, ADPGK, AFG2A, AGPAT1, AGPS, AGR2, AHCYL2, AHSA1, AIDA, AKAP1, AKR1B10, AKR1C1, AKT1, ALDH1A3, ALDH3B1, ALG1, ALG11, ALG2, ALG3, ALOX5, ALOX5AP, ANAPC13, ANG, ANK1, ANO10, AP1M2, AP1S1, AP3M2, AP3S2, APOC1, ARAF, ARAP1, ARF5, ARFGAP1, ARFGAP3, ARFGEF1, ARFGEF2, ARHGAP35, ARHGAP8, ARHGDIB, ARHGEF1, ARHGEF10L, ARHGEF12, ARHGEF15, ARHGEF16, ARHGEF40, ARHGEF6, ARHGEF7, ARL6, ARL8A, ARL8B, ARMC8, ARMCX1, ARPIN-AP3S2, ARSF, ARVCF, ASAP2, ASCC3, ASMTL, ASPH, ATE1, ATG3, ATP2B4, ATP4A, ATP5MJ, ATP6V1G2, ATXN2L, BAG5, BAK1, BCR, BIRC6, BLOC1S3, BPNT2, BRCC3, BRIX1, BST2, C19orf25, C1QB, C1QC, C1R, C4A, C5, C6, C7, C8A, C8B, C8G, C9, CAB39L, CACNA2D1, CALML3, CALU, CAMK2B, CAMK2G, CASP1, CASP6, CASP8, CCDC6, CCDC93, CD151, CD163, CD44, CD59, CD74, CD93, CDC23, CDC42BPA, CDH13, CDH5, CDK11B, CDKN2AIP, CDS2, CELSR3, CFL2, CGNL1, CHERP, CHID1, CHKB, CHLSN, CHMP4A, CKMT1A, CKMT2, CLASP2, CLPX, CLTCL1, CMPK2, CMTM6, CNOT9, CNPY4, COG1, COG2, COG5, COG6, COL4A5, COL5A1, COL7A1, COLGALT1, COMMD6, COPG2, COPS6, COQ8B, CORO1A, CORO2B, CORO7, CORO7-PAM16, CPD, CPM, CPNE2, CPNE6, CPOX, CPSF1, CPSF3, CPSF7, CREBRF, CRYAB, CRYZL1, CSK, CSTF3, CTNNBL1, CTPS1, CTSG, CTSH, CUL3, CUL5, CUX1, CYBA, CYBB, CYFIP1, CYP1B1, CYRIB, DBR1, DCAF7, DCAF8, DDHD2, DDX19A, DDX19B, DDX21, DDX27, DDX39A, DDX3Y, DDX47, DDX50, DEFA3, DEPTOR, DERL1, DERL2, DES, DHCR7, DHRS1, DHRSX, DHX16, DHX29, DHX36, DHX40, DHX57, DIAPH1, DIAPH2, DKC1, DMD, DMXL1, DNAJB4, DNAJC10, DNAJC13, DNAJC3, DNAJC9, DNASE2, DOCK2, DOCK6, DOCK8, DOK3, DPF2, DPYSL3, DSG2, DST, DTX3L, DYNLL2, DYNLT1, EBNA1BP2, ECE1, ECM1, EEF1A2, EFEMP1, ELMO1, ELMO2, ELMO3, ELMOD2, ELN, ELOC, ELP1, ELP4, EMC3, EMD, ENDOD1, ENO3, EPCAM, EPDR1, EPM2AIP1, EPS8, ERGIC1, ERLEC1, ERLIN1, EVPL, EXOC5, EXOC6B, EXOC7, EXOC8, EXOSC2, EXOSC5, EXOSC6, F2, FAM120B, FAM3C, FARP2, FBLIM1, FBLN5, FBXO22, FBXO7, FDPS, FEN1, FERMT3, FGD4, FGF2, FHOD1, FIG4, FKBP11, FKBP1A, FKBP5, FKBP9, FLG2, FLRT3, FMNL2, FMO3, FMO5, FOLR2, FRYL, FTO, FUCA2, FXR1, FXR2, FYCO1, GAK, GAL3ST1, GALNS, GAPVD1, GBF1, GCA, GEMIN5, GET4, GFM2, GGA2, GHITM, GIMAP4, GIPC1, GIT1, GIT2, GK2, GLUD2, GMDS, GNA14, GNAO1, GNG10, GNPDA2, GOLGA2, GOLGA7, GOSR1, GOSR2, GPAA1, GPC6, GPNMB, GRIPAP1, GRWD1, GSDMD, GSPT1, GSTA1, GSTA2, GSTM1, GSTM4, GTF2A1, GTF2F2, GYG1, GYS1, H2AC6, H6PD, HBG1, HBG2, HBS1L, HCLS1, HDAC2, HEATR3, HK3, HLA-C, HLA-DPB1, HLA-DQA1, HLA-DRB3, HLA-E, HM13, HMGB3, HMGN5, HNRNPA1L2, HOOK1, HPRT1, HRC, HSD17B14, HSD17B2, HSPA14, HSPA6, HSPB6, HSPB8, HSPBP1, HSPE1-MOB4, HTRA1, HTT, HYI, IFI44, IFI44L, IFIT1, IFIT3, IFITM1, IFT27, IGF2BP2, IGF2R, IGFALS, IGSF8, IKBIP, IL4I1, ILKAP, INPP4A, INPP5K, INTS3, INTS9, IRF9, ISG15, ITGA3, ITGA7, ITGAL, ITGAM, ITGAV, ITGB3, ITGB4, ITGB5, ITIH2, ITIH3, ITM2B, ITM2C, ITPR1, JUP, KANK2, KCMF1, KIDINS220, KIF3A, KPNA6, KRAS, KRT1, KRT10, KRT13, KRT14, KRT16, KRT17, KRT19, KRT2, KRT5, KRT6A, KRT6C, KRT72, KRT73, KRT75, KRT77, KRT79, KRT80, LAMA2, LAMA4, LAMB3, LAMP1, LANCL2, LBP, LCLAT1, LCMT1, LCP1, LGALS9, LGALSL, LIMS1, LMAN2L, LMBRD1, LMF1, LNPEP, LPCAT2, LRCH1, LRG1, LRP1, LRRC1, LRRC57, LRRC8A, LRRFIP1, LRRFIP2, LSM1, LSM14A, LSP1, LSS, LTBP4, LTF, LUC7L, LUC7L2, LXN, LZTFL1, M6PR, MAGED2, MAGOH, MAN2C1, MAP1B, MAP7D1, MBNL1, MBNL2, MCAM, MCM3, MCMBP, MED1, MED4, METTL3, MFAP2, MFGE8, MFN2, MGLL, MIA3, MICAL3, MINK1, MINPP1, MIOS, MMP2, MMP7, MNDA, MOB1B, MOCS3, MPO, MPRIP, MRC1, MRC2, MRPL13, MRPL3, MRPS16, MRPS28, MRPS33, MSH2, MSN, MTA2, MTMR12, MTMR14, MUC1, MX1, MX2, MYL6B, MYO1F, MYO1G, MYOF, MZB1, NAA16, NAA25, NAAA, NASP, NAT10, NBAS, NCF4, NCK2, NCKIPSD, NCOA5, NCOR1, NDUFAF4, NDUFB7, NECAP1, NEDD4, NEDD4L, NEDD8, NELFA, NEU1, NEXN, NFIA, NFIB, NFKB2, NHP2, NLN, NME1, NMNAT1, NMT2, NOL3, NOL9, NOLC1, NOMO3, NOP2, NPC1, NRM, NRP1, NT5E, NUB1, NUBP1, NUCB2, NUP107, NUP188, NUP205, NUP85, NUP98, NXN, OAS2, OAS3, OGFR, OLFML1, ORM1, OSBPL10, OSBPL1A, PABPC1L, PACS1, PAF1, PAFAH2, PAK1, PAK2, PAPLN, PAPOLA, PAPPA2, PARP14, PARP9, PARVB, PBXIP1, PCMTD1, PCOLCE, PCSK1N, PCYOX1L, PCYT1A, PCYT1B, PDCD4, PDE12, PDPK1, PELO, PES1, PEX11G, PEX14, PEX5, PFKFB2, PGK2, PGM3, PHACTR4, PHF2, PHKG2, PHLDB2, PHYKPL, PI4K2A, PIGK, PIGS, PIK3AP1, PIK3CG, PIK3R1, PIK3R4, PIP4K2A, PIR, PITPNB, PITPNM1, PKN1, PKN2, PLBD1, PLBD2, PLCB1, PLCB3, PLCD1, PLCG1, PLD3, PLEKHA1, PLEKHF2, PLEKHO2, PLOD1, PLTP, PNN, POFUT1, POGZ, POLG, POLR1C, POLR2B, POLR2D, POLR2E, POSTN, POTEI, POTEJ, PPM1F, PPM1H, PPM1L, PPOX, PPP1R12C, PPP1R9B, PPP2R5D, PPP2R5E, PPP4C, PPP6R2, PRAF2, PREB, PRKACB, PRKACG, PRKAG1, PRKAR1B, PRKCD, PRKG1, PROM1, PRPF38A, PRPF40A, PRPF6, PRPSAP2, PRRC1, PRSS1, PRSS2, PRTN3, PSMA4, PSMD14, PSMD4, PSME3, PTBP2, PTGR3, PTPN1, PTPN6, PTPN9, PTPRC, PTPRD, PTPRS, PUF60, PXDN, PXK, PYGL, RAB12, RAB1A, RAB25, RAB27A, RAB29, RAB34, RAB35, RAB3D, RAB4A, RAB8A, RABGGTA, RAC2, RAD23B, RALB, RALGAPA2, RAP1GDS1, RAP2A, RASA1, RASAL1, RBBP7, RBM3, RBMS1, RBMX, RBMXL1, RCC1, REPS1, RER1, RFC4, RFT1, RHOC, RIC8A, RIGI, RIPK1, RNASE3, RNASEL, RNF170, RNF2, RNF213, RNF31, ROGDI, RP2, RPF2, RPL28, RPL35, RPL35A, RPLP1, RPP30, RPRD1A, RPS27, RPS6KA1, RRS1, RSF1, RWDD1, S100A1, S100A2, S100A6, S100A9, SAMHD1, SART1, SBF1, SCAF8, SCAMP1, SCARB2, SCYL3, SDCBP, SDF2L1, SDR39U1, SEC16A, SEC24C, SEC24D, SEC61A1, SEC61B, SEC63, SEL1L, SEMA4B, SERPINF2, SFRP1, SGCD, SGPL1, SH3BGRL3, SH3BP1, SH3KBP1, SIGLEC1, SLC12A2, SLC12A9, SLC17A5, SLC22A5, SLC25A18, SLC25A22, SLC25A5, SLC25A6, SLC27A1, SLC2A9, SLC34A1, SLC34A2, SLC4A7, SLFN5, SMAD1, SMAD2, SMAD3, SMAP2, SMARCA1, SMARCA4, SMARCA5, SMARCB1, SMARCD3, SMC3, SMCHD1, SMTN, SMUG1, SMYD5, SNAP29, SNTB2, SNX14, SNX30, SNX8, SOAT1, SORL1, SORT1, SPART, SPATS2L, SPIN1, SPNS1, SPON1, SPTLC2, SRA1, SREK1, SRM, SRP54, SRPRB, SRSF3, SSH3, STAB1, STAM2, STAT1, STAT2, STAT3, STAT5B, STEAP4, STK10, STK25, STRN4, STT3B, STX18, STX5, STXBP1, SUMF2, SUMO1, SUPT5H, SVIL, SYNE1, TAF15, TAGLN3, TAOK3, TAP1, TAP2, TBC1D10B, TBC1D15, TBC1D5, TBC1D9B, TBCE, TBCK, TBL2, TBL3, TBXAS1, TCEA1, TCEAL4, TCIRG1, THEM6, THOC6, THSD4, TIA1, TIMM8B, TIMMDC1, TINAGL1, TIPRL, TK2, TLN2, TM9SF2, TMBIM1, TMCC3, TMEM119, TMEM167A, TMEM50B, TMEM63A, TMEM65, TMPPE, TMX2, TNFAIP2, TNPO3, TOMM7, TOR1A, TP53BP1, TPBG, TPM2, TPM4, TPP2, TPRKB, TRADD, TRAM1, TRAPPC1, TRAPPC11, TRAPPC3, TRIM2, TRIM21, TRIM26, TRMT1, TSG101, TSLIG3A, TSNAX, TTC36, TTYH3, TUBA1A, TUBB1, TUBB2A, TUBB2B, TUBB3, TUBB4A, TUBG1, TWF2, UBA3, UBE2L6, UBE2V2, UBE3C, UBE4A, UBL4A, UBLCP1, UBQLN2, UBR4, UBXN4, UBXN7, UFC1, UFSP2, UMOD, UNC45A, USP15, UTP14A, VAMP7, VASP, VBP1, VCAM1, VIPAS39, VPS11, VPS13C, VPS18, VPS33A, VPS52, VTI1B, VTN, VWA2, VWA5A, VWF, WDR37, WDR7, WDR81, WIPF1, XPO4, XPOT, XRN2, YBX3, YIF1B, YLPM1, YTHDF2, ZBTB20, ZC3H15, ZC3HAV1, ZFP42

Column: 12887_2022_3764_MOESM3_ESM.xlsx-sampleA9-gene_name
Caption: Additional file 3
Genes (897): A1CF, AAAS, ABCB6, ABCF1, ABHD12, ABI2, ABLIM1, ACE, ACOT2, ACP5, ACSL3, ACSL4, ACSM2B, ACSS2, ADGRG1, ADH1A, ADI1, ADPGK, AFTPH, AGPAT1, AGPS, AGR2, AHCYL2, AHSA1, AKAP1, AKR1B10, AKR1C1, ALDH1A3, ALDH3B1, ALG1, ALG11, ALG13, ALG2, ALG3, ALOX5, ALOX5AP, ANK1, AP1M2, AP1S1, AP3M2, AP3S2, APOBEC3A, APOC1, APOC2, APPL2, AQP1, ARAP1, ARF5, ARFGAP3, ARFGEF1, ARFGEF2, ARG1, ARHGAP35, ARHGAP5, ARHGDIB, ARHGEF1, ARHGEF10L, ARHGEF12, ARHGEF16, ARHGEF40, ARHGEF6, ARHGEF7, ARL8A, ARL8B, ARMC8, ARMCX1, ARMCX3, ARPIN-AP3S2, ARSF, ARVCF, ASMTL, ASPH, ATG3, ATG4B, ATM, ATP2B4, ATP4A, ATP6V1G2, ATXN2L, AVL9, AZU1, BAG2, BAG5, BAK1, BASP1, BIRC6, BLOC1S3, BPGM, BPIFB1, BPNT2, BRCC3, BRIX1, BST1, C11orf96, C19orf25, C1QC, C1R, C4A, C5, C6, C7, C8A, C8B, C8G, C9, CALML3, CALU, CAMK2B, CAMK2G, CAMP, CASP1, CASP14, CASP6, CASP8, CASR, CCDC6, CCDC88B, CCDC93, CD151, CD163, CD44, CD59, CD68, CD74, CD93, CDC23, CDK11B, CDK6, CDK9, CDKN2AIP, CDS2, CELSR3, CFDP1, CFHR2, CFL2, CGNL1, CHD6, CHERP, CHID1, CHKB, CHMP4A, CHST13, CKMT1A, CKMT2, CLASP2, CLCN5, CLEC18C, CLPX, CLTCL1, CNOT10, CNOT9, CNPY4, CNTN1, COG1, COG2, COG5, COG6, COL2A1, COL4A5, COLGALT1, COPG2, COPS6, COQ8B, CORO1A, CORO7, CORO7-PAM16, COX6A1, CPD, CPM, CPNE2, CPNE6, CPOX, CPSF1, CPSF3, CPSF7, CRTAP, CRYAA, CRYAB, CRYZL1, CSK, CSTA, CSTF2T, CSTF3, CTNNBL1, CTPS1, CTSG, CTSH, CUL3, CUL5, CUX1, CYBA, CYBB, CYFIP1, CYP1B1, CYRIB, DCAF8, DCTD, DDX19A, DDX19B, DDX21, DDX27, DDX39A, DDX3Y, DDX47, DDX50, DEFA3, DERL1, DES, DHRS1, DHX16, DIAPH1, DKC1, DMBT1, DMXL1, DNAJB4, DNAJC1, DNAJC10, DNAJC13, DNAJC3, DNASE2, DOCK2, DOCK6, DOCK7, DOCK8, DOK3, DPM3, DPYSL3, DSC1, DSG1, DSG2, DYNC2H1, DYNLL2, DYNLT1, DYNLT3, EBNA1BP2, EEF1A2, EFEMP1, EFEMP2, EIF2B3, EIF3H, ELANE, ELMO1, ELMO2, ELMOD2, ELN, ELP1, EMC3, EMC8, EMD, EMILIN2, ENDOD1, ENO3, ENTPD1, ENY2, EPDR1, EPM2AIP1, EPS8, ERAP2, ERGIC1, ERLEC1, ERLIN1, EVPL, EXOC5, EXOC6B, EXOC7, EXOC8, EXOSC5, F12, F2, FARP2, FASTKD5, FBLIM1, FBLN5, FCER1G, FEN1, FERMT3, FGD4, FIBP, FIG4, FKBP11, FKBP1A, FKBP5, FKBP9, FLG2, FMNL2, FMO3, FMO5, FOLH1, FOLR2, FOXK1, FUCA2, FXR1, FYCO1, GAK, GAL3ST1, GALNS, GAPVD1, GBF1, GCA, GGA2, GHITM, GIMAP4, GIPC1, GK2, GLIPR2, GLMN, GLUD2, GLUL, GMDS, GNA14, GNAO1, GNG10, GNPDA2, GOLGA2, GOLM1, GOSR1, GOSR2, GPNMB, GSDMD, GSPT1, GSTA1, GSTA2, GSTM1, GSTM4, GTF2A1, GYG1, GYS1, GZMB, H2AC6, H6PD, HACL1, HAX1, HBG1, HBG2, HBS1L, HCLS1, HDAC2, HERC1, HERC4, HK3, HLA-C, HLA-DPB1, HLA-DQA1, HLA-DRB3, HLA-DRB4, HLA-E, HM13, HMGB3, HNF4A, HNRNPA1L2, HOOK1, HOOK3, HPRT1, HSPA6, HSPB6, HSPB8, HSPBP1, HSPE1-MOB4, HTT, HYDIN, IFIT1, IFIT3, IFITM1, IFT27, IGF2R, IGFALS, IGFBP4, IKBIP, IL4I1, ILKAP, INPP4A, INPP5K, INTS3, IRF9, ISG15, ITGA3, ITGAL, ITGAM, ITGAV, ITGAX, ITGB3, ITGB4, ITGB6, ITIH2, ITIH3, ITM2B, ITPR1, JUP, KANK2, KCP, KPNA6, KRT1, KRT10, KRT13, KRT14, KRT16, KRT17, KRT19, KRT2, KRT5, KRT6A, KRT6C, KRT72, KRT73, KRT75, KRT77, KRT79, KRT80, LAMA2, LAMA4, LAMP1, LANCL2, LBP, LCLAT1, LCN2, LCP1, LIMS1, LIMS2, LMAN2L, LNPEP, LPCAT2, LRCH1, LRP1, LRRC1, LRRC57, LRRFIP1, LSM1, LSM12, LSM14A, LSP1, LSS, LTBP4, LTF, LUC7L, LUC7L2, LZTFL1, M6PR, MAGED2, MAGOH, MAMDC2, MAN1C1, MAN2C1, MANBA, MAP1B, MAP2K4, MARCKSL1, MARK2, MBNL1, MBNL2, MCAM, MCM3, MCM7, MED1, MFAP2, MFGE8, MFN2, MGAT1, MGLL, MICAL1, MINDY1, MIOS, MLXIPL, MMP7, MMP8, MMP9, MNDA, MOB1B, MOCS3, MPO, MPRIP, MRC1, MRC2, MRPL13, MRPL18, MRPL3, MRPL46, MRPL50, MRPL53, MRPS12, MRPS16, MRPS18A, MRPS28, MRPS33, MSH2, MSN, MTA2, MTMR14, MUC1, MX1, MX2, MYL6B, MYO1F, MYO1G, MYO5B, MYOF, MZB1, NASP, NAT10, NBAS, NCF2, NCF4, NCK2, NCKIPSD, NDUFA7, NDUFC2, NEDD4, NEDD4L, NEU1, NFKB2, NHLRC3, NHP2, NLN, NME1, NMNAT1, NMT2, NOMO3, NOP2, NPC1, NRM, NRP1, NUBP1, NUBPL, NUCB2, NUDT8, NUDT9, NUMB, NUP107, NUP188, NUP205, NUP85, NUP98, NXN, OAS3, OLFML1, OMA1, ORM1, OSBPL10, PABPC1L, PACS1, PAFAH2, PAK1, PAK2, PAPLN, PARP9, PARS2, PARVB, PBXIP1, PCBD2, PCNP, PCOLCE, PCSK1N, PCYT1A, PDCD4, PDE12, PDLIM3, PDPK1, PEX1, PEX11G, PEX14, PEX19, PFKFB2, PGK2, PGLYRP1, PGS1, PHKA2, PHYKPL, PI4K2A, PICK1, PIGK, PIGT, PIK3AP1, PIK3C2A, PIK3CG, PIN4, PIP4K2A, PITHD1, PITPNB, PITPNM1, PKN1, PKN2, PKP2, PLBD1, PLBD2, PLCB3, PLCD1, PLD3, PLEK, PLEKHF2, PLEKHO2, PLIN2, PLOD1, PLTP, PNKD, PNN, PNPLA8, POFUT1, POLR2B, POSTN, POTEI, POTEJ, PPAT, PPIC, PPOX, PPP1R12C, PPP2R5D, PPP2R5E, PPP4C, PPP6R2, PRAF2, PREB, PRF1, PRKAA2, PRKACB, PRKAG1, PRKCD, PRKG1, PROM1, PRPF38A, PRPF40A, PRPSAP2, PRSS1, PRSS2, PRTN3, PSMA4, PSMD14, PSMD4, PSME3, PSMG2, PTBP2, PTDSS2, PTGR3, PTP4A1, PTP4A2, PTPN1, PTPN6, PTPN9, PTPRC, PTX3, PUF60, PXDN, PYGL, RAB11FIP3, RAB12, RAB1A, RAB22A, RAB25, RAB27A, RAB29, RAB35, RAB3D, RAB3GAP1, RAB4A, RAB8A, RABGGTA, RABL3, RAC2, RAD23B, RALB, RALGAPA2, RAP1GDS1, RAP2A, RAP2C, RARS2, RASA1, RBBP7, RBBP9, RBM15, RBM3, RBMX, RBMXL1, RCC1, RCN3, REN, REPS1, RER1, RHOC, RIC8A, RIGI, RIPK1, RNASE3, RNASEL, RNF213, ROGDI, RP2, RPAP3, RPL28, RPL35, RPL35A, RPLP1, RPP30, RPS27, RPS6KA1, RRS1, RWDD1, S100A1, S100A12, S100A2, S100A6, S100A7, S100A7A, S100A9, SAMHD1, SART1, SCAF8, SCAMP1, SCARB2, SDCBP, SDR39U1, SEC11C, SEC16A, SEC24C, SEC61A1, SEC61B, SEC63, SEPSECS, SERPINF2, SFRP1, SFXN4, SGCD, SGPL1, SH3GL2, SH3KBP1, SHOC2, SLC12A9, SLC16A2, SLC17A5, SLC22A5, SLC25A18, SLC25A22, SLC25A5, SLC25A6, SLC27A1, SLC2A2, SLC2A9, SLC30A7, SLC34A1, SLC34A2, SLC37A4, SLC39A11, SLC39A14, SLC47A2, SLC9A3, SMAD1, SMAD2, SMAD3, SMAP2, SMARCA1, SMARCA4, SMARCA5, SMARCB1, SMC3, SMCHD1, SMIM1, SMURF1, SMYD5, SNCA, SNF8, SNTA1, SNTB2, SNX30, SNX7, SNX8, SOAT1, SORL1, SORT1, SPART, SPG21, SPIN1, SPNS1, SPON1, SPTLC2, SQSTM1, SRM, SRP54, SRPRB, SRSF3, STAB1, STAM2, STAT1, STAT2, STAT3, STAT5B, STEAP4, STK10, STK25, STRN4, STT3B, STX6, SUMF2, SUMO1, SUPT5H, SVIL, SYAP1, SYNE1, SYNM, TAF15, TAGLN3, TAOK3, TAP1, TAP2, TBC1D15, TBC1D5, TBCE, TBL2, TBL3, TBXAS1, TCEA1, TCIRG1, THEM6, THOC3, THOC6, THSD4, TIA1, TIMM9, TIMMDC1, TINAGL1, TIPRL, TK2, TLN2, TM9SF2, TMBIM1, TMEM119, TMEM63A, TMEM70, TMX2, TNFAIP2, TNPO3, TOMM7, TOR1A, TP53BP1, TP53RK, TPM2, TPM4, TPP2, TPRKB, TPRN, TRAM1, TRAPPC1, TRAPPC11, TRAPPC3, TRMT61A, TSG101, TSLIG3A, TTC39B, TUBA1A, TUBB1, TUBB2A, TUBB2B, TUBB3, TUBB4A, TUBG1, TWF2, TXLNA, UBA3, UBE2D1, UBE2V2, UBE4A, UBQLN2, UBR4, UBXN4, UBXN7, UFC1, UFSP2, UMOD, UNC119, UNC45A, USE1, USP15, VAMP7, VARS2, VASP, VBP1, VPS11, VPS13C, VPS18, VPS28, VPS33A, VPS41, VPS52, VPS53, VTI1B, VTN, VWA5A, VWF, WDR26, WDR37, WDR7, WDR81, WIPF1, WLS, XPO4, XPOT, XRN2, YBX3, YLPM1, YME1L1, ZC3HAV1

Column: 12887_2022_3764_MOESM3_ESM.xlsx-sampleA10-gene_name
Caption: Additional file 3
Genes (969): A1CF, AAAS, AAMDC, ABCB6, ABCB8, ABCC2, ABCC3, ABCF1, ABHD12, ABI2, ABLIM1, ACACB, ACE, ACOT2, ACP5, ACSL3, ACSL4, ACSM2B, ACSS2, ADH1A, ADI1, ADIPOQ, ADPGK, AFG2A, AFG2B, AGFG2, AGPAT1, AGPS, AGR2, AHCYL2, AIDA, AKAP1, AKR1C1, ALDH1A3, ALDH3B1, ALG1, ALG11, ALG13, ALG2, ALG3, ANAPC1, ANK1, ANKIB1, ANO10, AP1M2, AP1S1, AP3M2, AP3S2, AQP1, ARAF, ARAP1, ARF5, ARFGAP1, ARFGAP3, ARFGEF1, ARFGEF2, ARHGAP35, ARHGDIB, ARHGEF1, ARHGEF10L, ARHGEF12, ARHGEF16, ARHGEF18, ARHGEF40, ARL8A, ARL8B, ARMC8, ARMCX2, ARPIN-AP3S2, ARSF, ARVCF, AS3MT, ASCC3, ASMTL, ASPH, ATE1, ATG3, ATG4B, ATM, ATP2B4, ATP4A, ATP6V1G2, ATXN2L, AVL9, BAK1, BASP1, BCR, BIRC6, BMP2K, BRCC3, BRIX1, BST1, C19orf25, C1QB, C1QC, C1orf50, C2CD5, C4A, C5, C6, C6orf136, C7, C8A, C8B, C8G, C9, CA3, CAB39L, CACNA2D1, CALML3, CALML4, CALU, CAMK2B, CAMK2G, CASP1, CASP6, CASR, CBFB, CCDC6, CCDC9, CCDC93, CCZ1, CD109, CD44, CD59, CD74, CD99L2, CDC23, CDC50A, CDH13, CDH5, CDK11B, CDKN2AIP, CDS2, CELSR1, CELSR3, CFHR2, CFL2, CGN, CGNL1, CHAMP1, CHCHD6, CHERP, CHID1, CHKB, CHMP4A, CHST13, CKM, CKMT1A, CKMT2, CLASP2, CLCN5, CLEC18C, CLN6, CLPX, CLSTN1, CLTCL1, CMTM6, CNIH4, CNOT9, CNPY4, COG1, COG5, COL4A5, COL7A1, COLGALT1, COPG2, COPS6, COQ8B, CORO1A, CORO7, CORO7-PAM16, CPA3, CPD, CPM, CPNE2, CPNE6, CPOX, CPSF1, CPSF3, CPSF7, CRYAA, CRYAB, CRYZL1, CSK, CSNK2A2, CSPG4, CSTF2T, CSTF3, CTBS, CTNNBL1, CTPS1, CTSG, CTSH, CUL3, CUL5, CUX1, CYFIP1, CYP17A1, CYP1B1, CYRIB, CYS1, DBR1, DCAF8, DCTD, DDX19A, DDX19B, DDX21, DDX27, DDX39A, DDX3Y, DDX47, DEPTOR, DERL1, DERL2, DES, DHRS1, DHRS13, DHRS3, DHX16, DHX29, DHX36, DHX57, DIAPH1, DIP2A, DIP2B, DIS3L2, DKC1, DMD, DMXL1, DNAJB2, DNAJB4, DNAJC10, DNAJC13, DNAJC3, DNASE2, DNTTIP2, DOCK6, DOCK7, DOCK8, DOK3, DOLPP1, DPYSL3, DSG2, DST, DTNB, DYNLL2, EBNA1BP2, ECM1, EEF1A2, EFEMP1, EIF2B3, EIF3H, ELMO1, ELMO2, ELOC, ELP1, EMC3, EMC4, EMD, ENDOD1, ENGASE, ENO3, EPDR1, EPG5, EPS8, ERBB2, ERGIC1, ERLIN1, ESAM, EVPL, EXOC3L4, EXOC5, EXOC6B, EXOC8, EXOG, EXOSC2, EXOSC6, F2, FABP4, FAM120B, FAM3C, FARP2, FASTKD5, FBLIM1, FBLN5, FBXL8, FBXO22, FBXO30, FBXO7, FDPS, FERMT3, FGD4, FGD5, FIG4, FKBP1A, FKBP5, FMNL2, FMO5, FOLH1, FRYL, FTO, FUCA2, FXR1, GADD45GIP1, GAL3ST1, GALNS, GAPVD1, GBA3, GBF1, GCA, GEMIN5, GET4, GFM2, GGA2, GGCX, GHITM, GIMAP4, GIPC1, GIT1, GIT2, GK2, GLIPR2, GLUD2, GMDS, GNA14, GNAO1, GNG10, GNPDA2, GOLGA2, GOLPH3L, GOSR1, GPAA1, GPC6, GPNMB, GPT2, GRWD1, GSDMD, GSPT1, GSTA1, GSTA2, GSTM4, GTF2A1, GTF3C1, GTF3C5, GUK1, GYS1, H2AC6, H6PD, HABP4, HAX1, HBG1, HBG2, HCLS1, HDAC2, HEATR3, HERC1, HIGD2A, HLA-C, HLA-DPB1, HLA-DQA1, HLA-DRB3, HLA-E, HM13, HMGN5, HNF4A, HNRNPA1L2, HOOK3, HPRT1, HRC, HSD17B14, HSPA14, HSPA6, HSPB6, HSPBP1, HSPE1-MOB4, HTRA1, HTT, IFIT1, IFIT3, IFITM1, IFT140, IFT27, IGF2BP2, IGF2R, IGFALS, IGSF8, IKBIP, IL4I1, ILKAP, IMP3, INPP4A, INPP5K, INSR, INTS10, INTS9, ISG15, ITGA3, ITGA7, ITGAM, ITGAV, ITGB4, ITIH2, ITM2B, ITPR1, JMJD6, JUP, KANK2, KANK3, KCMF1, KCP, KIAA2013, KIDINS220, KIF3A, KLHL22, KPNA6, KRAS, KRT1, KRT10, KRT13, KRT14, KRT16, KRT17, KRT19, KRT2, KRT5, KRT6A, KRT6C, KRT75, KRT77, KRT78, KRT79, KRT80, LAMA4, LAMP1, LARP7, LBP, LCLAT1, LCMT1, LCP1, LETMD1, LIMCH1, LNPEP, LRCH1, LRP1, LRRC1, LRRC41, LRRC8A, LRRFIP2, LSM1, LSM14A, LSM14B, LSR, LSS, LTBP4, LTF, LUC7L2, LZTFL1, M6PR, MAGED2, MAGOH, MAN1C1, MAN2B2, MAN2C1, MANBA, MAP1B, MAP2K3, MAP2K4, MAP7D1, MB, MBD1, MBNL1, MCAM, MCMBP, MED1, METTL3, MFGE8, MFN2, MGAT1, MGLL, MIA3, MICAL1, MICAL3, MIEN1, MINDY1, MINK1, MINPP1, MIOS, MLXIPL, MMP2, MNDA, MOB1B, MOCS3, MPO, MPRIP, MRC1, MRC2, MRM1, MRPL17, MRPL18, MRPL3, MRPL46, MRPL50, MRPL51, MRPL52, MRPL53, MRPS15, MRPS16, MRPS21, MRPS28, MRPS33, MRRF, MSN, MTA2, MTMR11, MTMR12, MTMR14, MUC1, MX1, MX2, MYL6B, MYO1F, MYO5B, MYOF, NAA16, NAAA, NAT10, NBAS, NCK2, NCKIPSD, NCOA5, NDEL1, NDUFAF4, NDUFB7, NEDD4, NEDD4L, NEDD8, NEU1, NFIA, NFIB, NFKB2, NHLRC3, NHP2, NIPBL, NISCH, NLN, NME1, NMNAT1, NOL3, NOLC1, NOMO3, NOS3, NPC1, NRP1, NUB1, NUBP1, NUBPL, NUCB2, NUDT8, NUDT9, NUP107, NUP205, NUP85, NUP98, OAS3, OGFR, OLFML1, OPTN, ORM1, ORMDL3, PABPC1L, PACS1, PAFAH2, PAK1, PAK2, PAK4, PANK1, PAPLN, PARG, PARL, PARP14, PARS2, PARVB, PBXIP1, PCM1, PCNP, PCOLCE, PCYOX1L, PCYT1A, PDCD4, PDE12, PDF, PDSS1, PDZD8, PELO, PEX1, PEX11G, PFKFB2, PGK2, PGM3, PGS1, PHACTR4, PHF2, PHKA2, PHKG2, PHLDB2, PHYHIPL, PHYKPL, PI4K2A, PICK1, PIGK, PIGS, PIGT, PIK3C2A, PIK3R1, PIK3R4, PIN4, PIP4K2A, PIR, PITHD1, PITPNM1, PKN1, PKN2, PKP2, PLA2G4F, PLBD1, PLBD2, PLCB3, PLCD1, PLCD4, PLD3, PLEKHA1, PLEKHF2, PLEKHO2, PLOD1, PLXNB1, PNKD, POLG, POLR1C, POLR2B, POLR2E, POSTN, POTEI, POTEJ, PPAT, PPIP5K2, PPM1F, PPM1H, PPM1K, PPOX, PPP1R12C, PPP1R1A, PPP1R9B, PPP2R5D, PPP4C, PRAF2, PRKAA2, PRKACB, PRKAG1, PRKAR1B, PRKCD, PRKCZ, PRKG1, PRNP, PRPF38A, PRPF40A, PRPF6, PRPSAP2, PRSS1, PRSS2, PRTN3, PSMA4, PSMD14, PSME3, PSMG2, PTBP2, PTDSS2, PTGR3, PTPN1, PTPN6, PTPRC, PTPRD, PTPRF, PTPRG, PTPRM, PTPRS, PUF60, PXDN, PXK, PYGL, RAB11FIP3, RAB12, RAB1A, RAB25, RAB29, RAB34, RAB35, RAB3IL1, RAB4A, RAB8A, RABGGTA, RABL3, RAC2, RAD23B, RALB, RALGAPA2, RAP2A, RAP2C, RARS2, RASA1, RASAL1, RBBP7, RBBP9, RBM15, RBM17, RBM3, RBMX, RBMXL1, RCC1, RCN3, RDH10, REN, REPS1, RER1, RFC1, RFC4, RFT1, RHOC, RIC8A, RIGI, RIT1, RNASEL, RNF14, RNF170, RNF213, RNF31, RNMT, ROGDI, RP2, RPAP3, RPF2, RPL28, RPL35A, RPP30, RPRD1A, RPS27, RPS6KA1, RPTOR, RRP12, RSF1, S100A1, S100A9, SAMHD1, SART1, SCAF8, SCARB1, SCARB2, SDCBP, SDHAF1, SDR39U1, SEC11C, SEC16A, SEC22A, SEC24C, SEC61B, SEC63, SEL1L, SEMA4B, SEPSECS, SERPINF2, SESN2, SFXN4, SGCD, SGK3, SH3BGRL3, SHBG, SHOC2, SLAIN2, SLC12A7, SLC12A9, SLC16A2, SLC16A4, SLC22A5, SLC25A18, SLC25A22, SLC25A36, SLC25A5, SLC25A6, SLC27A1, SLC2A9, SLC34A1, SLC37A4, SLC39A14, SLCO4C1, SLFN5, SLTM, SMAD2, SMAD3, SMARCA1, SMARCA4, SMARCA5, SMARCB1, SMC3, SMTN, SMURF1, SMYD5, SNTA1, SNTB2, SNX30, SNX8, SORL1, SORT1, SPART, SPATS2L, SPG11, SPG21, SPIN1, SPON1, SPP2, SPTLC2, SRM, SRP54, SRPRB, SRSF3, SSH3, STAB1, STAT1, STAT2, STAT3, STAT5B, STK10, STK25, STT3B, STX18, STXBP1, SUMF2, SUMO1, SUPT5H, SVIL, SYNE3, SYNGR2, TAB1, TAF15, TAMM41, TAOK3, TAP1, TAP2, TBC1D15, TBC1D5, TBC1D9B, TBCE, TBL2, TBL3, TBXAS1, TCEA1, TCIRG1, TCP11L1, TEAD1, TEFM, TFCP2, TGFBR3, THEM6, THNSL2, THOC6, THSD4, THTPA, TIA1, TIMM10, TIMM8B, TIMMDC1, TINAGL1, TIPRL, TJP3, TK2, TLN2, TM9SF2, TMCC3, TMEM119, TMEM14C, TMEM161A, TMEM38B, TMEM50B, TMEM63A, TMEM65, TMEM94, TMPPE, TNFAIP2, TNPO3, TP53BP1, TP53RK, TPM2, TPM4, TPP2, TPRKB, TPRN, TRADD, TRAM1, TRAPPC1, TRAPPC3, TRIM21, TRIM47, TRIM56, TRMT1, TRMT61A, TRMU, TSG101, TSLIG3A, TSNAX, TSSC4, TTC39B, TTYH3, TUBA1A, TUBB1, TUBB2A, TUBB2B, TUBB3, TUBB4A, TUBG1, TWF2, UBA3, UBE2L6, UBE2V2, UBE3C, UBE4A, UBQLN2, UBR4, UBXN4, UBXN7, UMOD, UNC119, UNC13B, UNC45A, UQCC1, USP15, VAMP7, VASP, VBP1, VCAM1, VIPAS39, VPS11, VPS13C, VPS18, VPS33A, VPS52, VTI1B, VTN, VWA5A, VWF, WARS2, WDR26, WDR37, WDR44, WDR59, WDR7, WDR81, WIPF1, WLS, XAB2, XPO4, XRN2, YBX3, YIPF6, YLPM1, ZC3H15, ZC3HAV1, ZC3HC1, ZER1, ZFP42, ZGPAT
